Paper: PMC11684804
Source: Rummagene, which extracts columns of genes from supplementary tables. Genes are given as human symbols even where the study used another organism, and not in the table's order.

Column: jci-135-174981-s189.pdf-6-RPS5P2
Genes (19): RPL12, RPL21, RPL23, RPL28, RPL36A, RPL37A, RPL4, RPL5, RPL8, RPS10, RPS15A, RPS16, RPS19, RPS2, RPS27, RPS27A, RPS3, RPS6KA3, RPS6KA5

Column: jci-135-174981-s189.pdf-9-VEGFA
Genes (6): CCN3, CXCL16, GDF11, GDF15, LIF, PDGFC

Column: jci-135-174981-s189.pdf-10-SIGLEC6
Genes (7): BTK, C3AR1, CD33, IL2RG, IL4R, MRGPRX2, NTRK1

Column: jci-135-174981-s191.xlsx-TGF-b_signatures_by_timepoint-24_hour
Genes (81): ACOT11, ADORA2A, AMMECR1, ARHGAP35, ATAD3B, BAZ2B, CCDC125, CD22, CERS4, DAPK3, DBR1, DNAH1, DPY19L3, DST, EMSY, EPN1, ETFBKMT, FAM120C, FANCD2, FBXL20, FNDC3B, ILF3, ITPR2, JUNB, KIF23, KIFC3, MDM4, MFAP3L, MICAL3, MINDY2, MLEC, NEK9, NOP2, OSTM1, PAQR5, PCNT, PEX26, PIK3C2B, PLAU, POLE, PROSER1, PTK2, RAB21, RALY, RB1, REL, RNASEH2B, RNF11, RNF213, ROCK1, RPS9, SAMD8, SCAI, SCCPDH, SEL1L, SIK2, SKI, SLC17A9, SMC5, SMG7, SNAP29, SPR, SRCAP, SUGP2, TANC2, TAOK1, TCEANC2, TENT5A, TEP1, TERF2, TMED9, TRANK1, TTC19, VPS51, VPS8, VSIG10, WASF3, WIPI1, WNK1, WWC2, ZNF776

Column: jci-135-174981-s191.xlsx-TGF-b_signatures_by_timepoint-Six_day
Genes (164): ADARB1, ADORA3, AGRN, ALOX12, AMBRA1, ANKH, ARID4B, ASH1L, ASXL2, ATF7IP, ATG2A, ATP6V0A1, ATP7A, AVL9, BCL6, BEX4, BLOC1S6, BRD3OS, BSCL2, CANX, CAPN2, CCNL1, CD84, CDC42EP3, CELF2, CEMP1, CERS5, COL9A1, CRTC3, CTTNBP2, CYBA, DDX54, DECR2, DNM1, DR1, EFHC1, EFHC2, ELMO1, FAM241A, FBXW7, FPGS, GCLM, GNAQ, GPAT4, GPATCH2, GRAMD4, GRB10, GTF2IRD2, HDGFL3, HEATR6, HECW2, HERC6, HIP1, HSP90B1, HSPA5, IL9R, INPP5D, ITGA11, ITGAM, KANSL1, KHNYN, KIAA0319L, KLF10, KRT1, LACC1, LAMP2, LDLRAD4, LMO7, LONP2, LRTOMT, LY75-CD302, MAP3K2, MAPK1, MICAL2, MIPOL1, MORC4, MTMR1, MTMR10, MTMR14, MTMR3, MYLK, NARF, NCOR1, NDFIP2, NEDD4, NFATC3, NIPAL3, NMNAT3, NMT1, NOC2L, NOL9, NR3C1, OR1L8, OR4F17, PAK1, PALM2AKAP2, PAM, PAN2, PBX1, PDXK, PELI1, PELI2, PHF8, PHTF1, PIGN, PIGQ, PLCXD2, PLEKHA2, PLPPR2, PODNL1, PPP6R1, PRKD3, PROX2, PRRC2B, PRRT2, PSPC1, R3HDM4, RAB11FIP4, RGPD8, RIMS2, RRAGB, RTEL1, S100A11, S100PBP, SCPEP1, SDCCAG8, SFXN3, SGMS1, SH3TC1, SLC41A2, SLC9A5, SMURF2, SNAI3, SPA17, STARD9, STK17B, TBC1D22A, TBC1D23, TBC1D8B, TBCD, TFDP2, THEM4, THG1L, TIMM8A, TMEM182, TMEM213, TMEM260, TP53BP1, TRPS1, TTLL3, UBXN2B, UGGT1, UTY, VPS36, WASHC2C, WDFY2, XXYLT1, YIPF4, ZBTB25, ZFP36, ZHX1, ZMAT4, ZNF292, ZNF664

Column: jci-135-174981-s191.xlsx-TGF-b_signatures_by_timepoint-Seven_week_develomental
Genes (191): ABHD3, ACAP1, ACKR2, ACVRL1, ADCY6, AEBP1, AGAP3, AKR1B1, ALDOC, AMHR2, APC, APOC1, APOC2, ARFGEF3, ARHGAP9, ARNT2, ASPHD1, ATP1B3, ATP2B4, BHLHE40, BMP7, BPGM, C12orf57, CAPZA2, CARD11, CARMIL1, CCNDBP1, CD74, CHRM2, CHST1, CIITA, CISD1, CLSTN2, CLSTN3, CNIH3, CNRIP1, CNST, COL13A1, COMMD4, COMT, CTNNA1, CTSL, CTSS, CTSW, CYP4F22, CYTIP, CYTL1, DBNDD2, DCAF12, DHRS7, DNAJC18, DNPH1, DUSP14, ECM1, EDARADD, EFNB1, EGFL7, ELSPBP1, ENO2, ENPP6, ERG, ESAM, FAIM2, FCGR2B, FXYD5, GFI1B, GFOD1, GFRA3, GJA5, GLB1, GLYATL1, GPR35, GPX7, GRIK5, GUCY1B1, HBS1L, HGF, HIP1R, HK1, HLA-DQA1, HLTF, HOXA7, HOXA9, HOXB5, HSD17B12, HSD3B7, ICAM3, IFI27L2, IGSF3, IKZF3, IRAK2, ITGB2, ITM2A, KIF5A, LAPTM5, LAX1, LDLRAD3, LDOC1, LOXL1, LPAR5, LRBA, LTA4H, MAP1A, MAP3K20, MAST4, MEIS1, MFAP2, MINPP1, MLKL, MPST, MRPS6, NAGA, NAP1L3, NCF1, NFAM1, NINJ2, NME2, NOTCH1, NOX3, NSMCE1, NT5E, OBSL1, P2RY8, PDLIM2, PDLIM7, PFKFB3, PFN2, PITPNM2, PLXDC2, POFUT3, PPIC, PPP1R3C, PPT1, PRSS23, PTPN6, RAB13, RAB34, RABGGTA, RGS16, RGS3, RGS9, RNASEH2C, ROBO3, RTL10, SARAF, SCG2, SELENOM, SELENOT, SERTM2, SH3PXD2A, SHROOM2, SLAMF9, SLC22A17, SLC29A2, SLC39A1, SLC5A3, SLC6A6, SLC7A2, SLC7A6, SLCO4A1, SLFN5, SORL1, SPACA3, SPHK1, SPINT2, SRGAP2B, ST6GALNAC4, STARD3NL, STAT5A, STEAP3, SV2A, SVIP, SYNJ2, SYNPO2, SYTL5, TASL, TFPI, TGFB1I1, TGM1, TMEM168, TMIGD2, TNFAIP8, TNFRSF11A, TNFSF14, TOP1MT, TPD52L2, TTC9, TWF2, UBAP1, VKORC1, ZDHHC9

Column: jci-135-174981-s193.xlsx-DESeq2_pseudobulk_AA_Ag_vs_Pre-Gene
Genes (1474): AAMDC, ABCA5, ABCC1, ABCC5, ABHD14A, ABHD14B, ABHD17C, ABHD2, ABI1, ABR, ABRACL, ACAP2, ACER3, ACKR3, ACO2, ACOT11, ACOT9, ACTB, ACTG1, ACTN1, ACTN4, ACTR3, ACVR1B, ADAM28, ADAM9, ADD3, ADGRA3, ADH1C, ADORA2B, AGPAT3, AGPS, AHR, AIDA, AK2, ALDH1A3, ALDH2, ALDH3A1, ALDH3A2, ALDH6A1, ALKBH7, ALOX15, AMD1, ANAPC13, ANK3, ANKRD11, ANKRD12, ANKRD13D, ANKRD28, ANKRD36C, ANO1, ANOS1, ANP32B, ANP32E, ANXA1, ANXA11, ANXA2, ANXA3, AP1M2, AP2B1, AP2S1, APOL1, APOL6, APPL1, APPL2, AQP5, ARGLU1, ARHGAP12, ARHGAP18, ARHGAP21, ARHGAP24, ARHGDIA, ARHGEF35, ARHGEF5, ARID5B, ARL1, ARL4A, ARL8B, ARPC3, ARPC4, ARPC5, ARPC5L, ARRDC3, ASCL2, ASS1, ASXL1, ATL3, ATM, ATOSA, ATP1A1, ATP1B1, ATP2A2, ATP2C1, ATP5F1B, ATP5F1C, ATP5MC3, ATP5MJ, ATP5MK, ATP5PF, ATP6V0E1, ATP6V1E1, ATP6V1F, ATP8B1, ATRAID, ATRX, ATXN7L3B, AVL9, AVPI1, B3GAT3, B4GALT1, BACE2, BAIAP2L1, BAZ1A, BAZ2B, BBLN, BBX, BCAM, BCAP29, BCL10, BCL11A, BCL2, BCL6, BCL7A, BCL7C, BEND5, BEX2, BEX3, BEX4, BHLHE40, BHLHE41, BICDL2, BLTP2, BMAL2, BNIP3, BOD1, BOD1L1, BOLA3, BORCS7, BPIFA1, BPIFB1, BPTF, BRD10, BTG2, C12orf57, C15orf40, C15orf61, C1QBP, C1R, C1orf116, C1orf35, C1orf52, C9orf78, CACHD1, CACNB4, CANT1, CAP1, CAPN1, CAPN2, CAPRIN1, CAPS, CAPZB, CARD19, CASP3, CASP7, CAV1, CAV2, CAVIN2, CBLC, CBX1, CBX5, CCDC14, CCDC174, CCDC57, CCDC59, CCDC6, CCL26, CCNB1IP1, CCND1, CCND2, CCPG1, CCT3, CCT5, CCT8, CD24, CD44, CD46, CD47, CD55, CD63, CD82, CD9, CD99, CDC42BPA, CDC42EP3, CDC42EP5, CDH26, CDH3, CDK6, CEBPA, CEBPB, CENPC, CEP68, CEP78, CEPT1, CFAP68, CFD, CFI, CFL1, CFTR, CH25H, CHCHD2, CHCHD3, CHD6, CHD9, CHLSN, CHMP1B, CHMP5, CHP1, CHP2, CHST6, CHST9, CIB1, CIRBP, CIRSR, CISH, CKB, CLASP1, CLCA2, CLDN10, CLDN12, CLDN7, CLEC2D, CLIC6, CLN5, CLN8, CLPTM1L, CLSTN1, CLTC, CLU, CMAS, CMIP, CMTM4, CMYA5, CNBP, CNDP2, CNIH4, CNOT4, CNTRL, COA6, COG5, COIL, COL4A5, COMMD2, COMTD1, COPA, COPB2, COPG1, COPS3, COX17, COX20, COX5A, COX6C, COX7A2, COX7B, COXFA4, CPD, CPNE1, CPNE2, CPXM2, CRACR2B, CRB3, CRBN, CREBRF, CRK, CSAD, CST1, CSTB, CTDSPL, CTDSPL2, CTNNA1, CTNNAL1, CTNNB1, CTSB, CTSC, CTSF, CTSL, CTTN, CUTA, CXADR, CXCL1, CXCL16, CXCL6, CXXC5, CYB5B, CYBA, CYBRD1, CYFIP1, CYP26A1, CYP2F1, CYP2J2, CYP4B1, CZIB, D2HGDH, DAP, DAPL1, DAPP1, DBI, DBN1, DBNL, DBP, DCUN1D5, DCXR, DDA1, DDAH2, DDIT4, DDX17, DDX18, DEGS2, DEK, DENND10, DENND2C, DENND4A, DENND4C, DERL1, DGKA, DHCR24, DHRS3, DHRS7, DHX32, DHX9, DIAPH1, DICER1, DLD, DLG1, DLK2, DMAP1, DNAJB1, DNAJC10, DNAJC15, DNAJC17, DNAJC4, DNAJC5, DOCK5, DOCK7, DPP3, DPYD, DPYSL3, DRAM1, DSE, DST, DTWD1, DTX3L, DUOX1, DUSP1, DUSP22, DUT, DYNC1LI2, DYNLL1, DYNLL2, DYNLT1, DYNLT3, EBAG9, ECH1, ECI1, EDEM2, EDEM3, EEF1A1, EEF1E1, EFEMP1, EFHC1, EFHD2, EFNA1, EGFR, EGLN1, EHBP1, EHBP1L1, EHD4, EHMT2, EI24, EIF1, EIF1AX, EIF3E, EIF3G, EIF3I, EIF3L, EIF4A1, EIF4E2, EIF4G2, EIF4H, EIF6, ELOC, ELOVL5, EMB, EMC3, ENO1, ENTPD4, EPAS1, EPB41, EPB41L4A, EPC1, EPCAM, EPHX1, EPHX2, EPM2AIP1, EPPK1, ERBIN, ERCC1, ERGIC3, ERO1A, ERP29, ERP44, ESCO1, ESF1, ESYT2, ETF1, ETHE1, ETV6, EWSR1, EXOC3, EXOC5, EYA1, EYA2, F3, FAM114A1, FAM133B, FAM135A, FAM177A1, FAM217B, FAM3C, FAM3D, FAM89B, FAM91A1, FAT1, FBL, FBLN1, FBXO22, FBXO32, FBXW5, FCGBP, FCGRT, FERMT1, FGFBP1, FGFR2, FGFR3, FGGY, FKBP11, FLNA, FLRT3, FMC1, FMO2, FNDC3B, FOS, FOSB, FOXA1, FOXK1, FOXO3, FOXP2, FOXQ1, FRA10AC1, FRAT2, FTH1, FTL, FZD5, G0S2, GABPB2, GADD45B, GADD45G, GAK, GALNT5, GALNT7, GAPDH, GAPVD1, GAS6, GATAD1, GATM, GCA, GCC2, GCHFR, GCLC, GCLM, GCNT2, GFPT1, GFUS, GGH, GID8, GIGYF2, GJB2, GLB1, GLRX3, GLUL, GM2A, GMCL1, GMDS, GMNN, GNA15, GNAI3, GNE, GNG5, GNL3, GNS, GOLGA3, GOLIM4, GOT1, GPATCH8, GPBP1, GPI, GPR108, GPRC5A, GPRC5C, GPX2, GPX4, GSDMC, GSN, GSR, GSTA1, GSTA4, GSTO1, GTF3A, GTF3C6, GYPC, H1-10, H3-3B, H4C3, HACD1, HACD3, HAS3, HCAR2, HDLBP, HERPUD1, HES1, HES4, HEXB, HEY1, HIF1A, HIPK2, HIPK3, HK1, HLA-DPA1, HLF, HLTF, HMGA1, HMGB1, HMGB2, HNMT, HNRNPC, HNRNPM, HOMER2, HOOK1, HP1BP3, HPGD, HPS4, HS3ST1, HSBP1, HSPA2, HSPA4L, HSPA8, HSPB1, HSPE1, HSPH1, HTATIP2, HTATSF1, HYI, ICE2, ICMT, ID2, ID3, ID4, IDE, IDH2, IER2, IER3, IFITM2, IFITM3, IFNGR1, IFRD2, IFT25, IFT27, IGF2R, IGFBP4, IGFBP7, IGSF3, IK, IL13RA1, IL18, IL1R1, IL1RAP, IL33, IMPA2, ING2, INPP1, INSR, INTS1, INTS6, IRAG2, IRAK1, IRF2BP2, IRF2BPL, IRGQ, IRX2, IRX5, ISG15, ISYNA1, ITFG2, ITGAV, ITGB5, ITGB6, IVNS1ABP, JAG1, JDP2, JTB, JUN, JUNB, KAT6B, KAT7, KCNE3, KCNJ16, KCNK1, KCTD3, KDELR2, KDM3B, KIF21A, KIF22, KLF13, KLF4, KLHL5, KLK10, KLK11, KMT2A, KMT2E, KRCC1, KREMEN1, KRT18, KRT19, KRT4, KRT6A, KTN1, LAGE3, LAMB1, LAMTOR5, LAPTM4A, LASP1, LBH, LCN2, LDHA, LDLRAP1, LEPROT, LEPROTL1, LGALS1, LGALS3, LGALS7, LGALS7B, LGALS8, LIMA1, LIMK2, LIMS1, LMCD1, LMO2, LMO4, LNPEP, LOXL4, LPAR6, LRATD1, LRIG1, LRP1, LRP10, LRRC1, LRRC59, LRRC8A, LRRC8B, LRRC8D, LRRFIP1, LRRFIP2, LRRN1, LSR, LTB4R, LTBP3, LTBP4, LTC4S, LTF, LUC7L2, LUC7L3, LY6E, LYN, LYPD1, MAFB, MALT1, MANF, MAOA, MAP2K6, MAP3K1, MARCHF5, MARCHF6, MAST4, MAX, MBD3, MBNL2, MCUR1, MDH2, MDK, MDM4, MEAF6, MECP2, MEIS2, MET, METTL16, MFSD6, MICOS10, MID1, MID1IP1, MIF, MKLN1, MMP1, MMP10, MMP7, MOB1A, MORF4L2, MPHOSPH10, MPHOSPH6, MPHOSPH8, MPST, MPZL1, MPZL2, MR1, MRPL13, MRPL20, MRPL24, MRPL28, MRPL33, MRPL35, MRPL47, MRPS33, MRPS6, MRTFB, MSL3, MSMB, MSN, MSRB1, MT-CYB, MT-ND6, MT1X, MT2A, MTCH2, MTR, MTRFR, MTUS1, MUC1, MUC16, MUC20, MUC4, MUC5AC, MVP, MYADM, MYCBP2, MYH14, MYH9, MYL12A, MYL6, MYL6B, MYL9, MYO10, MYO1C, MYO6, MYOF, MZT2A, N4BP2L2, NABP1, NACA, NAMPT, NAP1L1, NAPA, NAV1, NBEA, NBL1, NCLN, NCOR2, NDRG1, NDRG2, NDUFAB1, NDUFB3, NDUFB6, NDUFB9, NDUFS2, NDUFS6, NDUFV2, NECTIN2, NEDD9, NET1, NFAT5, NFE2L1, NFE2L2, NFE2L3, NFIA, NFIB, NFKBIZ, NHERF2, NHLRC3, NHS, NHSL3, NICOL1, NINJ1, NIPAL2, NIPBL, NKTR, NME3, NOP53, NOS2, NOTCH1, NPDC1, NPEPPS, NPHP3, NPLOC4, NR2F2, NR3C1, NR4A2, NRARP, NRDE2, NRG1, NRP2, NSA2, NTHL1, NTN1, NTN4, NUAK1, NUCKS1, NUDT14, NUDT3, NUDT4, NUP98, NUPR1, OAF, OARD1, OGFRL1, OPA1, ORMDL1, ORMDL2, OSBPL1A, OSMR, OXR1, P4HB, PABPC4, PACSIN2, PAK1, PAK1IP1, PAPSS2, PARD3, PARD6B, PARP4, PARP9, PARVA, PAWR, PBX1, PCDH7, PCLO, PCM1, PDCD7, PDGFA, PDIA4, PDLIM5, PDP1, PDXK, PDZD8, PDZK1IP1, PEBP1, PER1, PFDN2, PFDN4, PFDN5, PFKP, PFN2, PGAM1, PGK1, PGM1, PGM2, PHACTR2, PHF1, PHF14, PHF20L1, PHF3, PHGDH, PHLDA2, PHLDA3, PHLDB2, PHYHD1, PIAS1, PICALM, PIGC, PIGR, PIK3R1, PITRM1, PJA2, PKM, PLAAT4, PLAG1, PLD3, PLEKHH1, PLEKHH3, PLEKHS1, PLGRKT, PLK2, PLPP3, PLS1, PLSCR1, PLXNA2, PMF1, PMVK, PNISR, PNKD, PNKP, PNN, PNRC1, POLE4, POLR2C, POLR3GL, POMP, POSTN, POU2AF1, PPA1, PPIC, PPIG, PPM1L, PPME1, PPP1R12B, PPP1R14B, PPP1R15A, PPP1R16A, PPP2R5C, PPP4R1, PRDX4, PRDX5, PRDX6, PRELID3B, PREPL, PRH1, PRICKLE1, PRKCA, PRKCD, PRKX, PRNP, PROCR, PRPF6, PRR5L, PRRG4, PRSS22, PRSS23, PRXL2A, PSIP1, PSMA3, PSMA5, PSMA7, PSMB1, PSMB2, PSMB3, PSMB5, PSMC1, PSMD1, PSMD14, PSME4, PTBP1, PTGFR, PTGFRN, PTGR1, PTHLH, PTN, PTP4A1, PTPN1, PTPN13, PTPN3, PTPRE, PTPRU, PTPRZ1, PTS, PTTG1, PURA, PYURF, QSOX1, R3HDM2, RAB11A, RAB13, RAB3D, RABGAP1L, RAC1, RACK1, RALGAPA2, RALGPS2, RAN, RAP1A, RAPGEFL1, RASSF6, RASSF9, RBBP6, RBBP8, RBM17, RBM25, RBM39, RBM47, RBM4B, RBM7, RBMS3, RBP1, RBPJ, RBPMS, RBX1, RCBTB1, RCOR3, RDH10, RER1, REV3L, REXO2, RFC1, RHOBTB3, RHOC, RIGI, RIMS1, RIN2, RNASEH2B, RNASET2, RNF141, RNF19B, RNF213, RNF217, RNMT, RNPC3, RNPEP, RNPEPL1, RPA2, RPL10, RPL10A, RPL11, RPL13, RPL14, RPL15, RPL18, RPL19, RPL23, RPL26L1, RPL28, RPL29, RPL3, RPL30, RPL32, RPL34, RPL35A, RPL4, RPL5, RPL8, RPLP1, RPN1, RPN2, RPS12, RPS13, RPS14, RPS15, RPS15A, RPS18, RPS20, RPS25, RPS27, RPS3, RPS3A, RPS4X, RPS5, RPS6KA5, RPS8, RRAGD, RRBP1, RSBN1L, RSF1, RSL1D1, RSRC2, RSRP1, RSU1, RTCB, RTF1, RTN4, RYR1, S100A10, S100A11, S100A2, S100A4, SAA1, SACK1H, SAFB, SAMD12, SAMD8, SAT1, SAV1, SBNO2, SCAPER, SCARA3, SCCPDH, SCGB1A1, SCGB3A1, SCNN1B, SCPEP1, SCYL2, SDAD1, SDC4, SDK1, SDR16C5, SEC11C, SEC14L1, SEC16A, SEC23B, SEC61A1, SEC61B, SEC61G, SEC62, SEL1L3, SELENBP1, SELENOP, SEM1, SEMA3A, SEMA4B, SEMA4C, SEMA5A, SENP6, SEPTIN7, SEPTIN9, SERBP1, SERINC5, SERPINB1, SERPINB13, SERPINB2, SERPINB3, SERPINB4, SERPINB6, SERPINF1, SERTAD2, SERTAD4, SETD5, SFN, SFT2D1, SGK1, SGPP2, SH3BGRL, SH3GLB1, SH3RF2, SHISA5, SHKBP1, SHPRH, SLC15A2, SLC16A3, SLC16A7, SLC1A5, SLC25A24, SLC25A25, SLC25A3, SLC25A36, SLC25A5, SLC26A4, SLC2A1, SLC2A4RG, SLC34A2, SLC35B2, SLC35E3, SLC39A10, SLC3A2, SLC44A1, SLC44A4, SLC4A4, SLC5A3, SLC5A8, SLC60A1, SLC66A3, SLC6A14, SLC6A6, SLC6A8, SLC9A3, SLC9D1, SLFN5, SLITRK6, SLTM, SMAD5, SMAP1, SMARCA2, SMC2, SMIM19, SMIM8, SMS, SND1, SNRPA1, SNRPD1, SNRPD2, SNRPE, SNRPF, SNRPG, SNX31, SNX7, SOBP, SOCS1, SOD2, SORBS2, SORL1, SOX21, SOX4, SP100, SPAG16, SPAG7, SPARCL1, SPDEF, SPINT1, SPINT2, SPPL2A, SPRED1, SPRING1, SPRY1, SPRY2, SPSB1, SPSB3, SPTBN1, SQOR, SQSTM1, SREBF1, SREK1IP1, SRGAP3, SRP54, SRPK2, SRRM1, SRRM2, SRSF11, SRSF3, SRSF5, SSBP2, SSBP3, SSBP4, SSPN, ST13, ST14, ST6GAL1, ST6GALNAC1, STAG2, STAM, STAMBP, STAT3, STEAP1, STEAP2, STEAP3, STK24, STK25, STK38L, STK39, STMN1, STMP1, STN1, STOM, STX12, STXBP6, SULT2B1, SURF2, SURF4, SUSD6, SWAP70, SYBU, SYNCRIP, SYNGR2, SYNPO, SYTL1, TADA3, TAF1, TAGLN2, TALDO1, TAPBP, TARS1, TBCA, TBCC, TC2N, TCAF1, TCEA2, TCEA3, TCF4, TCIRG1, TCP1, TECR, TEN1, TEX264, TFDP2, TFF3, TGM2, THAP11, THAP12, THAP5, THOC2, THSD4, TIMP1, TKT, TLE2, TLE5, TM4SF1, TM9SF4, TMBIM1, TMC6, TMED5, TMED9, TMEM106B, TMEM109, TMEM125, TMEM150C, TMEM167A, TMEM168, TMEM184B, TMEM205, TMEM219, TMEM230, TMEM237, TMEM238, TMEM260, TMEM40, TMEM50B, TMEM63A, TMEM70, TMEM80, TMEM87B, TMPRSS4, TMSB10, TMSB4X, TMT1A, TMTC3, TMX3, TMX4, TNC, TNFRSF1A, TNFRSF21, TNRC6B, TNS1, TOB1, TOM1L1, TOMM20, TOX3, TP53, TP53I3, TPGS1, TPGS2, TPI1, TPM4, TPR, TPT1, TRABD, TRAF7, TRAK1, TRAPPC6A, TRIM16, TRIM2, TRIM24, TRIM56, TRIM7, TRIO, TRIP10, TRIQK, TSC22D1, TSC22D3, TSGA10, TSHZ2, TSKU, TSLP, TSPAN12, TSPAN3, TSPAN6, TSPAN8, TTC14, TTC3, TTC39B, TUBA1B, TUBA1C, TUBA4A, TUBB, TUBB4B, TUSC3, TUT4, TXN, TXN2, TXNDC17, TXNIP, TYMP, U2SURP, UACA, UBA1, UBA3, UBA6, UBALD2, UBE2A, UBE2L3, UBE2N, UBE2Z, UBE3C, UBTF, UCHL3, UCP2, UGCG, UGP2, UGT2A1, UPF1, UPF3A, UPF3B, UPK1B, UQCRFS1, URB1, USP1, USP54, UTP20, UTRN, VAMP2, VAMP5, VASP, VCL, VCP, VDAC2, VEGFB, VKORC1, VMP1, VPS28, VPS37B, VSIG2, VTCN1, VWA5A, WARS1, WDFY2, WDR1, WDR45B, WDR83OS, WEE1, WNK2, WNT2B, WNT4, WSB2, XAF1, XBP1, XPA, XPR1, YARS2, YBX1, YBX3, YPEL3, YTHDC1, YWHAH, ZBED1, ZBTB20, ZBTB35, ZBTB38, ZC2HC1A, ZC3H13, ZC3H6, ZC3H8, ZDHHC2, ZDHHC3, ZDHHC7, ZFAND3, ZFHX3, ZFP36L1, ZFP36L2, ZFPM1, ZFYVE21, ZG16B, ZHX1, ZMAT1, ZMYND11, ZNF106, ZNF219, ZNF22, ZNF280D, ZNF292, ZNF33B, ZNF37A, ZNF428, ZNF429, ZNF430, ZNF644, ZNF652, ZNF703, ZNF708, ZNF721, ZNF83, ZNF830, ZPR1, ZRANB2, ZSWIM7

Column: jci-135-174981-s193.xlsx-DESeq2_Pseudobulk_ANA_Ag_vs_Pre-Gene
Genes (397): A4GALT, ABHD2, ACTG1, ADAM9, ADH1C, ALDH1A1, ALOX15, ANAPC13, ANKLE2, ANKRD65, ANP32B, ANXA11, APPL1, AQP3, ARID1A, ARL4A, ATP12A, ATP1A1, ATP2C1, ATP2C2, ATP5ME, ATP5PB, ATP6V1G1, B4GALT5, BEX2, BEX4, BNIP3L, BOD1, BPIFA1, BTF3, BTG2, C12orf57, C1GALT1, C3, C6orf132, CAPN1, CAPN13, CAPNS1, CBX6, CCDC66, CCDC88C, CCNB1IP1, CCND2, CD44, CD55, CDC42SE1, CDH26, CELSR1, CFAP68, CHCHD10, CHD3, CHP1, CHP2, CIRBP, CKB, CLCA2, CLIC6, CLPTM1L, CMTM8, CMYA5, CNDP2, COMMD3, COPA, COX17, COX4I1, CP, CPNE1, CREBRF, CTNNA1, CTNNB1, CTSB, CTSC, CTSH, CTSL, CXCL6, CYP26A1, DAZAP1, DCXR, DDIT4, DDR1, DDX5, DHX15, DHX9, DLG5, DNAJA4, DSG2, DSP, DST, DTWD1, DUOX1, DUSP6, DYNC1H1, EAPP, ECE1, ECPAS, EDF1, EEF1A1, EEF1D, EEIG1, EIF1AX, EIF1B, EIF3E, EIF3G, EIF4A1, EIF4B, EIF4G1, EIF4G2, EIF4H, ELAPOR1, ELOVL5, EPHA2, ERN2, ESD, ETHE1, EWSR1, EZR, FAU, FBXO32, FBXW5, FKBP2, FLRT3, FMO2, FOXQ1, FRAT2, FTH1, FTL, FXYD3, GALNT5, GALNT6, GCNT2, GLRX3, GM2A, GNPTAB, GOLGA3, GRHL1, GSN, H2AZ1, H3-3B, HAPSTR1, HARS1, HDLBP, HECTD1, HERC2, HK1, HMGA1, HMGB1, HMGB3, HMGN3, HNRNPH3, HNRNPM, HPGD, HS3ST1, HSPA8, ID4, IDH2, IDI1, IFI16, IGFBP5, IGFBP7, IL18, ILF3, ITM2A, JPT2, KARS1, KDM2A, KHDC4, KIAA0319L, KPNB1, KRT17, KRT7, KRT8, LAMA5, LAMB2, LAPTM4A, LCN2, LEPROT, LIMK2, LLGL2, LPAR6, LRIG1, LRP10, LYPLAL1, MAGOH, MAP3K13, MAVS, MBIP, MECOM, MET, METTL23, MICOS10, MLLT6, MSI2, MT1E, MTUS1, MUC1, MUC4, MVP, MYH14, MYH9, N4BP2L2, NACA, NACA2, NCKAP1, NCOA4, NDUFA5, NECTIN1, NECTIN4, NEURL3, NFE2L2, NFIX, NFKBIA, NFYB, NHERF1, NHSL3, NIBAN1, NIBAN2, NME3, NOP53, NOS2, NSL1, NTN1, NUPR1, OARD1, OAT, ORMDL1, OSBPL1A, P4HB, PABPC1, PABPC4, PEBP1, PFDN5, PGM2L1, PIGP, PIGR, PKM, PKP1, PLEKHA5, PLEKHS1, PLS1, PLXNB2, PNRC1, POLR2K, POSTN, PPL, PPP2R1A, PRDX5, PRDX6, PROM2, PTBP1, PTPN3, PTPRF, PURA, RAB13, RAB4A, RACK1, RAMAC, RAP1B, RBMX, RDH10, RIMS1, RNF13, RNF145, RNF213, RPL10, RPL10A, RPL11, RPL13, RPL14, RPL15, RPL18, RPL19, RPL24, RPL29, RPL3, RPL30, RPL32, RPL36AL, RPL5, RPL7A, RPL8, RPLP1, RPN1, RPS13, RPS14, RPS15, RPS18, RPS24, RPS25, RPS3, RPS3A, RPS4X, RPS5, RPS7, RPS8, RPS9, RRBP1, RSL1D1, RSL24D1, RTN4, S100A2, S100P, SAV1, SCGB1A1, SCGB3A1, SCNN1A, SDC1, SDHD, SDK1, SEC11A, SEC61A1, SELENOK, SELENOM, SEMA3F, SEMA4B, SEPTIN9, SERINC2, SERPINB3, SERPINB4, SERPINB7, SETD5, SF3B6, SGK1, SHISA5, SKP1, SLC25A5, SLC31A1, SLC38A10, SLC44A4, SLC4A4, SLC6A14, SLK, SMARCA4, SMARCD2, SMDT1, SMIM19, SND1, SNRNP200, SORL1, SOX21, SOX4, SPCS2, SPINT1, SQSTM1, SRP9, SRSF7, SSBP2, SSPN, ST14, ST6GALNAC1, STEAP4, STOM, SULT1E1, SUMO1, SUMO2, SYPL1, TATDN1, TMBIM6, TMEM230, TMEM243, TMPRSS4, TMSB10, TMTC3, TNC, TNFAIP2, TNFAIP8, TNRC18, TP53I3, TPR, TRAF4, TRIM28, TSC22D1, TSC22D3, TSLP, TSPAN1, TTC14, TUBA1C, TXNDC17, UAP1, UBA1, UBE2B, UBL3, UNC50, UPF1, UPK1B, UQCR11, USO1, USP22, VCP, VMP1, VPS13C, WNT2B, XBP1, ZFP36L1, ZFP36L2, ZFYVE21, ZNF22, ZNF750

Column: jci-135-174981-s194.xlsx-Timepoint-specific_TGF-b_sigs-24_hour_up
Genes (70): ADORA2A, AMMECR1, ARHGAP35, ATAD3B, BAZ2B, CCDC125, CD22, CERS4, DAPK3, DBR1, DNAH1, DPY19L3, DST, EMSY, EPN1, ETFBKMT, FAM120C, FANCD2, FBXL20, FNDC3B, JUNB, KIF23, KIFC3, MFAP3L, MICAL3, MINDY2, MLEC, NOP2, OSTM1, PCNT, PEX26, PLAU, POLE, PROSER1, PTK2, RAB21, RALY, RB1, REL, RNASEH2B, RNF11, ROCK1, RPS9, SAMD8, SCAI, SCCPDH, SEL1L, SIK2, SKI, SLC17A9, SMC5, SMG7, SNAP29, SPR, SUGP2, TANC2, TAOK1, TCEANC2, TENT5A, TEP1, TERF2, TRANK1, TTC19, VPS51, VSIG10, WASF3, WIPI1, WNK1, WWC2, ZNF776

Column: jci-135-174981-s194.xlsx-Timepoint-specific_TGF-b_sigs-Six_day_up
Genes (143): ADARB1, ADORA3, AGRN, ALOX12, AMBRA1, ANKH, ARID4B, ASH1L, ASXL2, ATG2A, ATP6V0A1, ATP7A, AVL9, BCL6, BLOC1S6, BRD3OS, BSCL2, CANX, CAPN2, CCNL1, CDC42EP3, CEMP1, CERS5, COL9A1, CRTC3, CTTNBP2, CYBA, DDX54, DECR2, DNM1, DR1, EFHC1, EFHC2, ELMO1, FBXW7, FPGS, GCLM, GNAQ, GPATCH2, GRAMD4, GRB10, GTF2IRD2, HDGFL3, HEATR6, HECW2, HERC6, HIP1, IL9R, INPP5D, ITGA11, KANSL1, KHNYN, KIAA0319L, KLF10, KRT1, LACC1, LAMP2, LDLRAD4, LMO7, LRTOMT, LY75-CD302, MAP3K2, MAPK1, MICAL2, MTMR1, MTMR10, MTMR14, MTMR3, MYLK, NARF, NDFIP2, NEDD4, NFATC3, NIPAL3, NMT1, NOC2L, NOL9, NR3C1, OR1L8, OR4F17, PALM2AKAP2, PAM, PAN2, PBX1, PDXK, PELI1, PELI2, PHF8, PHTF1, PIGQ, PLCXD2, PLEKHA2, PLPPR2, PODNL1, PRKD3, PROX2, PRRC2B, PRRT2, PSPC1, R3HDM4, RAB11FIP4, RGPD8, RIMS2, RRAGB, RTEL1, S100PBP, SCPEP1, SDCCAG8, SGMS1, SH3TC1, SLC41A2, SLC9A5, SMURF2, SNAI3, SPA17, STARD9, TBC1D22A, TBC1D23, TBC1D8B, TBCD, TFDP2, THEM4, THG1L, TIMM8A, TMEM182, TMEM213, TMEM260, TRPS1, TTLL3, UBXN2B, UGGT1, UTY, VPS36, WASHC2C, WDFY2, XXYLT1, YIPF4, ZBTB25, ZFP36, ZHX1, ZMAT4, ZNF292, ZNF664

Column: jci-135-174981-s194.xlsx-Timepoint-specific_TGF-b_sigs-Seven_week_up
Genes (193): ABHD3, ACAP1, ACKR2, ACVRL1, ADCY6, AEBP1, AGAP3, AKR1B1, ALDOC, AMHR2, APC, APOC1, APOC2, ARFGEF3, ARHGAP9, ARNT2, ASPHD1, ATP1B3, ATP2B4, BHLHE40, BMP7, BPGM, C12orf57, CAPZA2, CARD11, CARMIL1, CCNDBP1, CD74, CHRM2, CHST1, CIITA, CISD1, CLSTN2, CLSTN3, CNIH3, CNRIP1, CNST, COL13A1, COMMD4, COMT, CTNNA1, CTSL, CTSS, CTSW, CYP4F22, CYTIP, CYTL1, DBNDD2, DCAF12, DHRS7, DNAJC18, DNPH1, DUSP14, ECM1, EDARADD, EFNB1, EGFL7, ELSPBP1, ENO2, ENPP6, ERG, ESAM, FAIM2, FCGR2B, FXYD5, GFI1B, GFOD1, GFRA3, GJA5, GLB1, GLYATL1, GPR35, GPX7, GRIK5, GUCY1B1, HBS1L, HGF, HIP1R, HK1, HLA-DQA1, HLTF, HOXA7, HOXA9, HOXB5, HSD17B12, HSD3B7, ICAM3, IFI27L2, IGSF3, IKZF3, IRAK2, ITGB2, ITM2A, KIF5A, LAPTM5, LAX1, LDLRAD3, LDOC1, LOXL1, LPAR5, LRBA, LTA4H, MAP1A, MAP3K20, MARCHF4, MAST4, MEIS1, MFAP2, MINPP1, MLKL, MPST, MRPS6, NAGA, NAP1L3, NCF1, NFAM1, NINJ2, NME2, NOTCH1, NOX3, NSMCE1, NT5E, OBSL1, P2RY8, PDLIM2, PDLIM7, PFKFB3, PFN2, PITPNM2, PLXDC2, POFUT3, PPIC, PPP1R3C, PPT1, PRSS23, PTPN6, RAB13, RAB34, RABGGTA, RGS16, RGS3, RGS9, RNASEH2C, ROBO3, RTL10, SARAF, SCG2, SELENOM, SELENOT, SERTM2, SH3PXD2A, SHROOM2, SLAMF9, SLC22A17, SLC29A2, SLC39A1, SLC5A3, SLC6A6, SLC7A2, SLC7A6, SLCO4A1, SLFN5, SORL1, SPACA3, SPHK1, SPINT2, SRGAP2B, ST6GALNAC4, STARD3NL, STAT5A, STEAP3, STING1, SV2A, SVIP, SYNJ2, SYNPO2, SYTL5, TASL, TFPI, TGFB1I1, TGM1, TMEM168, TMIGD2, TNFAIP8, TNFRSF11A, TNFSF14, TOP1MT, TPD52L2, TTC9, TWF2, UBAP1, VKORC1, ZDHHC9

Column: jci-135-174981-s197.xlsx-Fig_5C-Unnamed_1; jci-135-174981-s197.xlsx-Fig_5E-Unnamed_1
Genes (10): CCL2, CCL4, CSF1, CSF2, CXCL8, IL10, IL13, IL5, PDGFA, VEGFA

Column: jci-135-174981-s197.xlsx-Fig_5D-Unnamed_1
Genes (9): CCL2, CCL4, CSF1, CSF2, CXCL8, IL10, IL13, IL5, PDGFA

Column: jci-135-174981-s197.xlsx-Fig_5F-Unnamed_1
Genes (9): CCL2, CCL4, CSF2, CXCL8, IL10, IL13, IL5, PDGFA, VEGFA

Column: jci-135-174981-s197.xlsx-Fig_S11A-A; jci-135-174981-s197.xlsx-Fig_S12A-A; jci-135-174981-s197.xlsx-Fig_S12B-Unnamed_1
Genes (8): CCL2, CCL4, IL10, IL13, IL5, PDGFA, TNF, VEGFA

Column: jci-135-174981-s197.xlsx-Fig_S11B-Unnamed_1
Genes (7): CCL2, CCL4, IL10, IL13, IL5, PDGFA, TNF
